Paper: PMC7744419
Source: Rummagene, which extracts columns of genes from supplementary tables. Genes are given as human symbols even where the study used another organism, and not in the table's order.

Column: Table_1.XLSX-Sheet1-Supp_Table_S1_Genes_comprising_the_Glycogen_Storage_Disease_Panel_and_corresponding_assays
Caption: gene panel includes 37 genes. A list of the 37 genes is shown in **Supplementary Table 1**  Click here for additional data file
Genes (37): GYG1, SLC17A3, PYGL, PYGM, FBP2, SLC37A4, PGM1, GYS2, PFKM, GAA, PRKAG3, GYS1, SLC2A2, FBP1, PC, LAMP2, PHKG2, SI, PHKA1, GALT, EPM2A, SLC5A1, LDHA, PHKG1, ENO3, RBCK1, LCT, ALDOA, NHLRC1, PHKB, PHKA2, PGAM2, ALDOB, G6PC1, AGL, PRKAG2, GBE1

Column: fped-08-600446.nxml--Gene
Caption: ± 13 months for the whole group (0–96 months). The male-to-female ratio was 20:12 (**Table 1**)  Ages (months) of onset of symptoms, mutations detected by panel sequencing, and clinical data of the patients with GSDsG6PCSLC37A4GAAAGLPHKA2PHKBGBE1PYGL
Genes (8): GAA, PHKB, PHKA2, PYGL, SLC37A4, AGL, G6PC1, GBE1
